Paper: PMC12208659
Gene lists read by software from the paper's tables and supplementary files (Rummagene). Names were converted to human gene symbols, whatever the organism studied; row order is not kept.

Column: nihms-2002235.nxml-Table_3-450K_Gene_Annotation
Genes (8): ETF1, PANX2, PDCD4, SHC3, SIM2, TAFA5, VAV2, VEPH1
